Paper: PMC10732022
Gene lists read by software from the paper's tables and supplementary files (Rummagene). Names were converted to human gene symbols, whatever the organism studied; row order is not kept.

Column: msphere.00398-23-s0002.xlsx-Table_S3_Motifs_enriched_in_pr-Unnamed_3
Caption: h after infection and 25.32%–39.29% (24 h to 48 h after infection) (Table 1; **Table S1**)  msphere.00398-23-s0002.xlsxTables S1 to S3  Click here for additional data file
Genes (6): SUZ12 STAT2 STAT1 E2F4 E2F6 E2F1
